Paper: PMC12607215
Source: Rummagene, which extracts columns of genes from supplementary tables. Genes are given as human symbols even where the study used another organism, and not in the table's order.

Column: 40364_2025_Article_855.nxml-Table_2-Factor
Genes (6): SCD, CD36, PLIN5, PDK4, FABP3, LPL
